Paper: PMC6425567
Gene lists read by software from the paper's tables and supplementary files (Rummagene). Names were converted to human gene symbols, whatever the organism studied; row order is not kept.

Column: 12967_2019_1846_MOESM1_ESM.docx-1-Potential_target
Caption: oncology over the past decade yielding unprecedented benefit on drug response and survival times [**1**]  Additional file 1: Table S1. List of target-directed compounds that are either approved in the United States by the Federal Drug Administration (FDA) or under investigation in clinical trials. Table S2. Overview of compounds directed against selected targets
Genes (6): ALK EGFR FGFR1 FGFR3 FLT4 MET
